Paper: PMC10024253
Gene lists read by software from the paper's tables and supplementary files (Rummagene). Names were converted to human gene symbols, whatever the organism studied; row order is not kept.

Column: v1.xml-Table_1-Gene
Genes (18): ABCB4 AKNA ANPEP APOH APOL3 CCDC18 ERLIN1 GPAM MERTK MLXIPL MTARC1 MTTP NYNRIN P2RX7 PNPLA3 PPARG SERPINA1 TRIM5

Column: v1.xml-Table_2-Gene
Genes (19): ABO APOC1 BCL7B CASP8 DDX42 DHODH EFHD1 EPHA2 FADS2 HKDC1 HP HSD17B13 IL1RN MLXIP PANX1 PCCB SHROOM3 SLC2A2 SMARCD2
